Paper: PMC3593157
Gene lists read by software from the paper's tables and supplementary files (Rummagene). Names were converted to human gene symbols, whatever the organism studied; row order is not kept.

Column: v1.xml-Table_2-Unnamed_0
Genes (61): ADAMTS5, GDF5, COL9A1, TGFBI, MMP3, ADAMTS14, OGN, COL1A1, FRZB, WNT1, LOXL2, DIO2, LEP, MMP11, SOST, OMD, COL7A1, COL6A1, TNFSF11, COL15A1, FZD4, IL7, MATN4, LOXL3, BMPER, ECM1, ADAMTSL2, ADAM12, FOSB, COL3A1, JUNB, COL5A1, CILP2, BMP3, LAMA3, COL16A1, BMP7, JUN, ADAMTS6, MMP2, ASPN, GDF10, DKK3, LOX, COL1A2, COMP, CCL2, COL5A2, PTGES, COL10A1, COL12A1, TNF, FOS, FN1, CCL8, GDF6, BMP5, COL6A3, BMP6, IL1B, POSTN

Column: v1.xml-Table_3-Gene
Genes (19): BMP6, POSTN, OMD, COL6A3, WNT1, ASPN, PTGES, COL7A1, CCL2, CCL8, COL5A1, TNFSF11, FRZB, MMP3, ADAMTS14, OGN, COL16A1, GDF10, BMPER
